Source: Rummagene, which extracts columns of genes from supplementary tables. Genes are given as human symbols even where the study used another organism, and not in the table's order.

Genes (39): LY6G6F, BAMBI, GADD45A, IFI44, H2BC15, INSIG1, H2AC25, RAB33A, LY6E, GNLY, H2BC9, BARD1, RSAD2, TMEM70, DYTN, UBE2L6, PIM1, LCP2, GADD45G, IFI6, FAM110A, IFI27, FOS, LMBRD1, UBXN4, STAT1, VSIG4, CMPK2, GATA2, KLRB1, RGS3, BBC3, PGAM1, H2BC17, KLF10, XIRP2, EPSTI1, TBPL1, TRIM69
Column: 41598_2022_10516_MOESM3_ESM.csv--gene
Caption: expression level. The list of genes with significant changes in expression was reduced to **3**  Supplementary Information 3

Genes (389): HBA1, TM2D3, TATDN3, FUT8, MPIG6B, ZNF451, IFI6, DCUN1D1, TANK, FIP1L1, TRIM13, DTX3L, ZBTB2, KCMF1, GNAS, CD40LG, CPED1, MKLN1, PXMP4, NAMPT, OSER1, EGF, MACO1, AHR, CD5, RSRC2, COPS8, ATOX1, GMPS, ARPC2, UBE2M, NXF3, DYRK3, LMAN2, YWHAE, H2BC18, KIFAP3, PITHD1, ACTR3, TSPAN4, HHEX, PCM1, IPO11, RNF146, HBD, TSLIG2, CD58, SERPINI1, GLRX2, TMEM191B, PPP1R12A, PKIG, CALR, HERC5, CRBN, SMC3, ZC3H12C, KLHDC8B, MIS18BP1, RIPOR2, LMO4, TNS1, PPM1K, ING5, SERPINB9, PSMG2, RABL2A, TMEM71, GTF2A2, UBE2B, USP15, ALKAL2, GTF2B, KLF10, CMC2, SPTLC2, CDC5L, MMP1, ZNF280D, CPOX, H2AC25, TXNL4B, TBPL1, STAM, SPNS1, SF3B6, PDCD4, CEP63, MBOAT7, SLC25A37, EIF5, UTRN, ISG15, HNRNPLL, SREK1, LGALS3BP, EIF2AK2, VEZF1, HERC6, CCNL1, ATP6AP1, CAVIN2, CTNS, C11orf58, NECAB3, ZNF257, INTS6, TMEM14C, GGNBP2, HNRNPH3, SORBS3, IFITM3, TUT7, THOC2, IL6ST, ERLN, TNFSF13B, PIM1, RSF1, BCL2A1, HSDL2, LSM14B, KBTBD2, SERAC1, PLEKHF2, MORC3, TUBGCP6, UBE2Q1, OTUD5, CMPK2, IFIT3, PCMT1, SUCNR1, TFG, FPR1, DCAF11, FLOT1, KIAA1586, DDX6, CDKN1B, SNX2, VPS8, CIRSR, TP53I3, SLC16A1, CD63, MLLT3, DAD1, MSL3, HSD17B3, AP1B1, TIA1, LTAP1, TSEN34, CCDC174, TMBIM6, RYR2, TIAL1, COPS4, DNASE1L1, ETS2, TOMM5, NGRN, GLB1, RPS27L, LXN, CFLAR, MS4A2, STXBP3, NOMO1, MT2A, WASF1, MASP1, CASP4, C12orf75, SLTM, UBALD2, CEP44, CAV2, HGD, XAF1, CPQ, TNPO1, POLR2C, CLEC1B, IFI27L2, HPSE, HDC, PHTF2, NMI, WFDC1, TOP1, IFI27L1, ABHD12, PBX2, LAMP2, SMARCA5, TIPRL, SIAH1, HBA2, ATP6V1B2, NDUFV2, DEPP1, EPSTI1, MOB4, OSBP2, IFIT1, ZNF207, MITF, ATG5, IFITM2, RSAD2, OR2B6, H4C15, AGPAT5, CLC, NCK1, MPPE1, LAPTM4B, MLKL, USO1, TPRKB, H4C8, SOD1, PRKAG2, IFI44, TRIM69, ZFAND5, REXO2, SMIM1, TPP2, NRBP1, NDUFS4, ZDHHC12, GADD45G, LAMTOR5, TMEM87B, SFXN5, ERP44, BASP1, GK, KLHL18, PFDN2, UIMC1, LARP4, TTC9C, CD46, RAB9A, LSM12, EIF1, BARD1, PALM2AKAP2, DAP, MAN1A1, RHAG, ISCA1, TRIM24, UBE2D3, EMC8, UBXN4, RAB14, E2F1, LAP3, NT5C2, MIDN, INKA1, FCER1A, TRA2A, EVA1B, PPP2R2A, COPS3, WTAP, CARD16, POMP, CHIC2, PPP3CC, EIF1B, PRELID2, SEC14L2, DDX52, BLZF1, GTF2H1, SRSF3, HLTF, SRSF4, LMBRD1, TFPI, S100A12, RBIS, TAF7, H2BC5, VBP1, NUDT4, ATP2C1, IFNGR1, SOCS2, TSPAN18, STX7, CPA3, KAT7, TCEAL9, TXNL1, RBM7, BAMBI, PPM1D, VAMP5, MT1X, IFRD1, TRAPPC2B, ABCA9, CLK4, RAB33A, CMAS, GMFB, PIM3, COQ10B, PDK1, ANP32A, CISD2, MAPRE1, MGME1, TIPARP, DMD, FGFR1OP2, CREG1, PSMD6, HBB, S100A8, BCAP29, H2BC15, H2BC17, NICOL1, SLC35B4, ZMYM5, PELO, CDC27, ATP5F1E, SRSF7, B3GNT2, LANCL3, XK, SRSF2, DDIT3, TAF6, PLIN2, DENND4A, SEC62, CTSW, PTBP1, UBE2L3, RCHY1, CHAMP1, TMEM11, IFI27, CTSD, FYB1, AMN1, NET1, UBE2L6, DPH3, FCGR2A, PGM3, H1-2, TBC1D15, ADAM12, CRYM, XIRP2, BTBD1, RNF8, SPOPL, PIP5K1B, FCGR3B, H2BC21, CD69, SPRY1, IFT25, RBM39, C12orf76, RAB5A, PIP4P2, LY6E, RNF19A, PIK3IP1, NINJ1, MNDA, ZNF267, RESF1, TERF2IP, ID2
Column: 41598_2022_10516_MOESM1_ESM.csv--gene
Caption: has been shown to outperform other methods when comparing individuals across conditions20. Comparing the COVID-**1**  Supplementary Information 1

Genes (1606): RALB, BSDC1, HPCAL1, ADI1, YBX1, IFITM3, COX7A2, LAMTOR1, TSC22D1, TFG, NDUFC1, SSR4, TMEM9B, CALM2, CTNS, ARHGAP21, SDHA, CMPK1, RNF115, MYL9, CDKN1A, P2RX1, FKBP8, STK40, ARMC8, RPS3, MSN, PTPRC, PSMD2, CCDC92, DDX17, KIAA0513, YWHAH, UBE2D2, POMP, ZNF438, DUSP22, KLHL24, DOK1, TMEM258, TM6SF1, RPL32, MCF2L, SUSD1, GP6, HBA2, HLA-C, MOB3C, NDUFB1, TSC22D4, DBNL, RAB6B, GDE1, CDC16, GSTO1, NME4, ANKRD12, MNDA, SGMS1, IFRD1, DDX5, LRP10, TNIK, PIK3R1, ZNF431, HMG20B, RCOR3, AP1B1, MYL6, AHCTF1, MYL12B, RNF10, SMIM5, RNASET2, HOOK3, SF3A1, AFAP1L2, BEX4, ST3GAL4, E2F1, NEK7, UXS1, IGBP1, C1orf198, SF3B1, UBXN1, CHMP2A, TOMM5, ARMCX3, TMOD3, SZRD1, SIAE, CPQ, TCEA1, RAB27B, DCK, FOXO3, ABI1, MFSD1, CDS2, SMOX, KTN1, ETFA, NDUFAF3, UBAP1, FYN, MAPK6, BAG1, EGF, HLA-B, EPOR, GRAP2, CSK, LDHB, STON2, NMI, TMSB10, KIAA1586, RPL27A, TLK1, H2AZ1, BACH1, DAD1, DDX24, POLR2G, RPL39, MAP3K5, PTPRJ, SRSF8, TACC1, THBS1, MAGED2, MBP, CMTM6, TMEM219, PPP1R12A, GCLM, PRKACB, UIMC1, SRC, MGST3, PARK7, FLI1, F11R, TMEM106C, COPE, RPS26, RPL18A, NPRL3, CD226, STK17A, XPNPEP1, FCER1G, RASGRP2, KLF6, GPX4, LGALS1, RAD21, FAH, HBA1, HDAC1, TCF25, NAP1L4, HACD4, EIF4G3, ATF7IP, H2AJ, TMEM40, MYLK, ARF3, WTAP, RHOA, KMT2E, PKM, MMD, UBE2A, ACTB, ERP29, RAB2A, DOK2, CD9, COXFA4, NDUFB10, RPL35, CASP3, PITPNM2, OSBPL8, SRSF2, ARMCX6, BET1, FIP1L1, ST13, NDUFA3, DDX52, CFAP161, PCMT1, ANP32B, FHL2, TC2N, PGK1, HNRNPF, MEPCE, RENBP, PSTPIP2, GABARAP, IFI27, GABARAPL1, TMEM59, RPL36A, PPIB, UBB, ARL6IP5, WAC, RPS29, NDUFS5, LASP1, TMEM87B, RAB5C, PPIA, RASA3, PABPC1, MEA1, TRAPPC1, BCL2L1, CORO1C, SARAF, HTATIP2, MEF2A, ANXA11, JAK2, C12orf76, ITGB5, CPNE5, LUC7L2, OSTF1, TWSG1, F13A1, SELL, H2BC12, GLUL, ANAPC5, ZNF24, ZYX, GTF2A2, ARHGAP18, FAM110A, RAB1B, MEF2C, SLA2, VCF1, PCBP1, SUPT4H1, BTK, SERPINE1, NDFIP1, COX6B1, RPL12, MAPK1IP1L, DEK, UQCR10, FAM204A, FBXO7, GP1BA, PRKAR1A, ALOX12, NUCKS1, SSX2IP, LTBP1, CHMP6, LGALS3, AKAP19, CD82, PAFAH1B1, DNAJC15, RABGAP1L, LYZ, HMGB1, PPP1R14A, WDR13, HSBP1, PTTG1IP, RPS2, AFAP1, IL6ST, JAM3, RPL37A, CTR9, SEC61G, PDGFC, ANO6, PDAP1, SYMPK, CMPK2, TAL1, LY6E, ANAPC11, PDLIM1, RIT1, MARCHF2, TYROBP, MPC2, USP22, WDR1, KLHDC8B, RPS28, PFN1, JKAMP, HLA-A, CREBRF, VDAC2, RTN3, CHMP5, NRBP1, SLX4, RPL8, BAMBI, PADI4, LMTK1, CDK2AP1, PCGF5, DDX6, ROCK1, RAP1B, STAU1, SRGN, TERF2IP, GNB2, CTSA, SKP1, UBE2B, PSME1, PYCR2, RPL10A, ANXA7, H2AC11, RNF11, LCN2, ACTR1A, INF2, RAB14, LAPTM5, PNP, MAT2B, CBX3, CAPZA2, CLCN3, RAB11B, YPEL5, BNIP2, ITGA2B, UBE2I, CA2, CDKN2AIP, TMEM140, SMC3, NCOR1, ZNF451, CARD19, DNAJB6, RBM38, PFDN5, ZFP36, TMEM64, PAPOLA, NRDC, HCST, DCAF12, TAP1, NECAB3, TRIM58, UQCR11, SNAP29, PRMT2, RPS19, RABAC1, OAZ1, RAB10, ADIPOR1, UBE2F, HPSE, TXNL4B, RPL22, SFT2D1, RPL14, HLA-DPB1, SECISBP2, EDF1, GK, RBM3, TXNL1, ZNF185, TRIM13, PIM1, MCM6, ZC3H11A, TOMM7, CALCOCO1, PCBP2, PACSIN2, UBE2L3, PITHD1, RSAD2, BBX, PKIG, TUBB1, CALD1, DCLRE1A, CD36, ADRM1, SMDT1, PPP1R18, ZFAND3, CDC37, MAP4K2, HEXIM2, ACER3, TIPE1, FIS1, YWHAZ, TBXAS1, EEF2, MGLL, GP9, UBL4A, OST4, PPDPF, MITF, MTURN, UGP2, PDGFA, THOC2, PRKCB, RAB33A, COTL1, CTNNAL1, LMBRD1, MGAT4B, F2RL3, XIRP2, RAB32, RSRP1, ELOVL7, VAPA, RPLP2, NRGN, PLOD2, SELP, RPL27, BROX, PIH1D1, ARHGAP6, KIF2A, CDC14B, SERPINB6, MAP1LC3B, PANX1, FLNA, RPL18, RAB31, FRMD3, PTBP1, TMEM164, UBE2J1, BRD3, TRAM1, GHITM, LPAR5, RPL7A, SMIM10L1, EEF1D, SNX3, UBXN11, DMTN, TUBB4B, DYNLL1, IFI6, HBB, PPP1CA, RAP2B, ALDOA, GDI1, CPEB4, AMIGO2, SPARC, TIA1, TPP2, DOK3, TVP23B, TIMP1, CTSD, H2AC17, CSNK1A1, METTL22, DENND4A, RAB6A, BORCS6, TTLL7, RPL31, H2BC21, ZFAND5, FTL, PNMA1, IKBKG, RPL24, ABO, RIOK3, ATP2A3, EIF4A2, STXBP2, TNIP1, H4C8, GFI1B, ISCA1, CD46, MAPRE2, SUSD3, UBL5, DAP, SIRT2, SOD2, MORF4L1, SRSF10, ARRB1, DRAM1, GNB1, EPS15L1, CELF2, TNFSF4, MAPK14, PCNP, ZNF706, PSMD13, YWHAQ, SERBP1, KDELR1, VAMP7, MIF4GD, WBP2, MCTP1, LRRC8D, RAC2, HNRNPU, PECAM1, NINJ1, COX14, PSAP, RAB7A, CTTN, FHL1, GNG11, DCUN1D1, EHD1, NHERF1, MKRN1, DSE, PSIP1, TGFB1I1, VPS26B, SERPINE2, UXT, FAXDC2, CNBP, RACK1, TPP1, PDK1, RPL38, HMGN2, STOM, ACTR2, MAFG, AHR, RPL36AL, NPM1, SH3BGRL3, REST, RPL30, STX1A, VPS29, RPS27, ARHGEF12, CAP1, CNST, SEMA4D, SAP18, LGALS12, THAP11, ANKRD28, UBA7, MINK1, S100A6, MAP3K7CL, TPST2, NACA, VAPB, AIG1, TNFAIP8, CDC5L, RPL5, PPP1R15A, PTGES3, NCK1, IVNS1ABP, RBX1, KLF3, SUMO3, TRA2B, ASAP1, NUDT21, CDIP1, PANK2, EPSTI1, GSTK1, C14orf119, IRAG2, LEPROT, TBC1D15, CRYL1, MFAP3L, MTHFD2, S100A4, FCGR2A, COX8A, ZC3H7A, SSU72, DERA, ACADVL, PF4, THUMPD1, ISCU, COX6A1, UNC45A, LGALSL, UBXN4, AFF1, FGFR1OP2, CTNNB1, ABTB1, LIMS1, EIF4G2, RPN2, TPM3, KLF9, ODC1, PTCRA, NDUFA1, GSAP, LAMTOR4, CLIC1, SPHK1, CERS2, PPP2CA, MAP1A, GNB5, TOLLIP, RGCC, STXBP3, SET, TANGO2, PRDX5, H2AC6, HIPK2, FASTKD5, GATA1, CGRRF1, PCMTD1, RPS8, SUMO2, CYB5R3, ARF4, GPI, USP33, TDRP, MTPN, SESTD1, DNAJC9, EIF1, B2M, PTPN1, RHOG, MOB1B, STK38, RNF181, ACP1, ARPC1B, RHOF, ORAI1, COX7B, SPX, UBXN6, TYMP, GNG5, TNFSF13B, PPCS, CDK5RAP2, KIF5B, ATP2C1, MLLT3, RPL6, MPST, TPI1, ASB8, TSPAN14, S100A11, SEC61B, COX17, SCN1B, TMEM60, KCNK6, BLZF1, TFPI, USP47, NCK2, EGLN2, ACYP2, PTMA, RHOBTB1, VPS28, TSPAN9, SWI5, SMARCA2, MFNG, RAC1, UCP2, EIF3J, PRUNE1, CORO1B, NDUFB9, TRAPPC5, PLXDC2, LYPLA1, FURIN, POLR2E, SMIM1, TSC22D3, CHLSN, SLC50A1, GADD45A, RPL23A, CLIC4, LIPA, G6PD, HLA-F, VEPH1, FAM177A1, EIF2AK1, DSTN, E2F3, PLEKHO1, ANKRD9, RGS18, PDCD10, KMT2C, POLD4, ERV3-1, PF4V1, SERF2, GLA, BTG1, HERC1, BTN3A2, RAB4A, RPL4, ATP6V0B, CRKL, CHST8, ACTN1, RPL3, ENSA, NFKBIA, CASP4, VGLL4, PTPN18, NUTF2, ZNF22, PHTF2, NCOA3, AMFR, ABHD16A, RAB8B, YBX3, NPC2, PARVB, PTPN6, BID, MBNL1, MAPK1, YTHDF2, UBE2K, HNRNPH3, PNKD, WASF2, NT5C2, UBE2L6, MAX, MSANTD3, P4HB, CAV2, RPL15, RBM17, ACRBP, NT5M, LRP12, SHOC2, VCP, RPS12, TMEM70, TMED3, RGS3, SLC40A1, HIGD1A, SQSTM1, GMPR, PRKCD, H2BC17, MCUR1, ABCC3, TNNC2, FLII, RBBP6, C1GALT1, SUCNR1, SCFD2, ELAVL1, UNC13D, TADA3, YPEL2, HNRNPLL, TPT1, AKIRIN2, SLC25A5, LMNA, RNF24, CD69, RSU1, EIF4H, TSPAN13, CTDSPL, SRP9, CCL5, RNASEK, LRRC8B, STRAP, ARF5, FSTL1, MAF1, GNAS, ENKUR, PDE4D, DGKD, LCP2, AP2S1, PSMB1, C11orf21, CRAT, CMTM5, DNM3, CDKN2D, UBXN2A, FBXW5, SRSF11, TMBIM1, B3GNT2, JUNB, FOXP1, ACTR10, ADAM10, CFLAR, ADAR, PSMB9, ARPP19, TNPO1, LSM1, HNRNPA2B1, ESAM, YWHAE, UBA52, PTPN12, DAB2, RTN2, MACF1, IQGAP2, TMEM50A, SLFN14, CLU, ELK3, NDUFB4, ABHD4, SLC39A3, PPP4R2, GRK5, SPINT2, RPL7, SF3B6, STAG2, TMBIM6, ABI2, WDR44, TBXA2R, EHD3, TUBGCP4, UBE2H, MOB1A, PKHD1L1, KCNA3, TUBA1B, TCEAL9, DNAJC8, GOLGA2, STK24, SIAH2, NENF, LYST, CCM2, PSMD11, ICAM2, XK, STX7, HNRNPA3, WIPI1, SLC44A1, CNPY3, PPIF, HBP1, TAGLN2, SLC2A3, CARD16, TAOK3, CIRSR, TACC3, STX11, CUTA, RGS6, SYTL4, XRCC6, STAT3, SNCA, GRSF1, MAPRE1, STRADB, BLOC1S6, H3-3A, EEF1A1, AQP10, GUK1, TAF7, DYNLRB1, FAAP20, SRSF7, PHKB, PIP4K2A, CCDC88C, VAMP8, EMD, IFITM1, PTAFR, USP15, AGPAT1, ZSWIM7, NUDT4, PTP4A2, ITGB3, PPP4C, RPS19BP1, OTUD5, BSG, KDM7A, ZFAND2B, PLA2G12A, TBC1D20, FAU, AURKAIP1, GAPDH, WDR83OS, SVIP, SSH2, STAM, PYGL, CYB5R4, RPS18, CHAMP1, ATP6V1F, RPS9, TTC33, CD99, IER2, MCL1, ZCCHC17, GNAI2, ATF4, TUBB, TUBA8, GATA2, AKIRIN1, ARPC3, AP2B1, LDAF1, ARPC4, CLDN5, ATP6V0C, SMNDC1, NFE2, MICU1, CCPG1, RILPL2, RPS23, AGBL5, HNRNPC, BMP6, UBE2E3, NR1H2, GTF2B, CCNDBP1, GMPS, DCTN2, UBE2G1, STAT1, CALR, CYTH2, PPM1A, DIAPH1, SERPINB1, PPP3R1, TRA2A, LGALS8, RPLP1, FHL3, RPL36, ILK, ID2, EIF5, BCL7B, VIM, SPPL3, BCAP31, CNN2, VTI1B, CREG1, DNM1L, SNX1, TPM4, LRRFIP2, KALRN, RPS6, ABCC4, SLMAP, EPB41, SF1, C11orf58, ATP6V1E1, DNAJB2, RAB13, CDK17, H3-3B, GTPBP2, PPP6C, ASAP2, CD37, CST3, ACTG1, TXNRD1, NAP1L1, CHST12, C2orf68, VDAC3, SLC3A2, GNAQ, TECPR2, RPL9, M6PR, JMJD1C, CTSW, SNX6, PLEKHF2, C21orf58, LAMP1, SLC44A2, BSCL2, MADD, ENDOD1, CCNI, NFE2L2, MFSD2B, CAMTA1, SPCS1, SAV1, CD63, ADIPOR2, RAP1A, CAPZA1, H2BC15, MFF, USF2, CYBA, GPCPD1, CALM1, SON, CORO1A, CALM3, PNRC2, CNPPD1, DAAM1, MOB2, RC3H2, RPL41, CD164, LXN, FUT8, SLC25A37, CFL1, TMEM248, ZFAND6, SAT1, PCSK6, H1-2, CLEC1B, AP2M1, RHOC, SNU13, HHEX, ITFG1, RPL35A, COX4I1, PRKAR1B, TBPL1, TALDO1, AKR7A2, HNRNPK, RHEB, RPS11, P2RY1, EGFL7, CHD9, DNAJA2, KLHL5, ATP6V1B2, SF3A2, PYGB, RPL21, WIPF1, NQO2, CHTF8, PDIA3, IFI27L2, LYPLAL1, CCDC85B, CARD8, RBM39, CAPNS1, APP, FRMD4B, R3HDM4, RNH1, RPS15A, EEF1B2, KCNE3, PAIP2, CLTA, SKAP2, BNIP3L, HK1, JARID2, PDE5A, PPBP, MTSS1, SEC14L1, RPS21, ORAI2, ECE1, PSMA6, ARHGAP45, ARHGDIA, FLOT1, PARD3, NPEPPS, CMAS, SH3BGRL2, ANK1, TSPAN32, TUBA1C, STARD3NL, IFITM2, TMEM39B, ARF1, PRKAR2B, BTF3, NOP10, HBG2, HDGF, ITM2B, BBC3, SLTM, SCYL2, EPS15, RSRC2, FNBP1L, MECP2, RAB37, CCND3, PRRC2C, EID1, EVL, SYF2, C12orf57, SLC6A4, ADD3, NAA38, SNX2, CD47, PRDX6, RPN1, MYCT1, ATOSB, C18orf32, SSBP2, GPR108, PPP4R3B, ARHGDIB, MEIS1, GNAZ, RPL37, MTFR1L, JTB, CEP44, NDUFS4, CASP6, H2BC11, CMIP, SOD1, RPS14, CEP20, TRMT1, VCL, NT5C3A, HEXIM1, S100A8, ZFP36L1, ATP6V0E1, SERPINB9, C19orf33, TAX1BP1, UPF3A, LAT, PJA2, YY1, NAMPT, NCOA4, SMIM3, PELI2, HLA-E, MTHFD2L, INSIG1, AKAP9, F2R, RAB30, ARID3B, HSP90AA1, WRNIP1, TMSB4X, PSMA7, STIM1, GSTP1, BRK1, CTDSP1, RAB8A, NFAT5, PIK3CB, COMMD7, RNF8, UBC, RPS3A, ATL1, CD84, IFNGR1, CD74, MOB4, CD55, ITM2A, DAPP1, MIS18BP1, FXYD5, DAZAP2, SLC9A9, TDP2, ASAH1, MT1X, PTGS1, VASP, BANK1, ERP44, CCNG1, AP1S2, GPSM3, MPP1, CLINT1, CAB39, SNN, ARPC5, PROS1, CRBN, RPL29, C12orf75, RPL11, RPS24, JAK1, TREML1, EIF4E, RPS13, TUBA4A, MBTD1, PTK2, MED16, BEND2, ING4, TRAFD1, MYH9, EIF1B, RER1, CCNY, UBE2D3, CGGBP1, FKBP1A, CRYM, H1-0, RSF1, H2BC5, ARG2, RAB11A, ZMAT2, NCOA7, MARCHF6, TXNIP, RBBP4, MAVS, COX7C, CD68, SRSF5, BICD2, KRAS, RPL34, SLC25A3, RAB5B, PDCD4, GRB2, CDC42, ST6GAL1, ACTR3B, GTF3C6, MIER1, PGD, SCAMP2, GNA13, TRAPPC2, PGRMC1, EMP3, SERP1, ENO1, ZNF778, GABARAPL2, GSN, SMS, MEST, SMAD2, SPOCD1, RPL23, TSPAN33, ACTR3, RPL19, ANTXR2, CSDE1, LST1, TAX1BP3, TPM1, CHCHD2, ZFAND1, RAB5A, LTB, TCTA, HNRNPA1, PEAR1, ELMO1, CTDSP2, ERICH1, BZW1, FN3K, PXK, ATP6V0D1, SNW1, ARRDC3, LCOR, KLHL6, HMGN1, DRAP1, CAPN1, MMRN1, LY6G5C, SCP2, ITGB1, CIRBP, COL6A3, RPL17, RPA1, MAP2K3, MLH3, CD151, YIF1B, TGOLN2, HYI, MCU, TST, ARPC2, STK4, COX6C, RTN4, CST7, PSMD6, ST3GAL1, VPS37B, HGD, MTDH, LYN, SDCBP, VIL1, EXOSC4, YWHAB, RPS27A, ABLIM1, NPTN, STRN4, SUB1, CABP5, SLC35D2, ANKRD10, SRSF6, HSPB1, BAX, ATP9A, HDAC5, VPS26A, TRAPPC3L, TWF2, SRP14, SCAND1, H2AC19, ARL6IP6, DGUOK, PBX1, RGS10, NUCB1, EIF1AY, CDC42SE2, CUX1, HSPA8, RPL10, ANP32A, USP12, LSM14A, RPS4X, H3C10, LRRFIP1, ARL8B, SMPD1, PDLIM5, GAS2L1, YIPF3, BRD2, IGF2BP2, EGLN3, TXN, SLC10A3, LYL1, FAM32A, PTPRA, LTAP1, DENND4C, GNA15, CAPN2, MXD1, COPS3, DLST, ABLIM3, DR1, TCEAL8, MAP4K5, GMFG, N4BP2L1, SLBP, S100A9, NET1, KCTD20, LANCL3, RCHY1, DENND2C, RDH11, AMD1, CMC2, CCS, UQCRH, USP39, PLEK, IPO11, RPS7, NDUFA5, FTH1, BIN2, RPS20, FERMT3, PET100, PNRC1, CENPT, RPSA, H2BC9, SH3BGRL, LDLRAP1, CHIC2, EMC3, RUFY1, KAT6A, UQCRB, PSMB8, YPEL3, MAST4, PDLIM7, SNRPN, TSPAN18, ARL15, ERBIN, IST1, PTGIR, TM2D2, UBAC2, BEX3, SERINC3, RPL13, RALY, PDZK1IP1, REXO2, QTMAN, RPL13A, CAPZB, SNX9, PVALB, SP100, LY6G6F, TLN1, RPLP0, RPS16, RPL28, MID1IP1, HIF1A, ZNF267, RPS15, PHF20L1, NDUFA6, RPL26, RILP, XRCC5, ARLN, IGF2BP3, IRF2, TMEM185A, G3BP2, TMEM91, NAPA, CHMP3, HEMGN, MACIR, NEXN, RAB1A, GPBP1, COX5B, MAD2L1BP, ZNF207, SNAP23, TMA7, KIFC3, EIF5A, SOCS2, SEC62, BUD31, DGKG, SH3GLB1, CDC42SE1, RPS5, ELF1, DEDD, RPS25, HINT1, EIF2B2, SAMD14, LAPTM4B, KIFAP3, LRBA, H2AC8, TOP1, MYL12A, RYBP, BBLN, SRSF4, ZEB2, CYB5R1, ATP6V1G1, WDR26, SRSF3, RPS27L, DNAJC4, TGFB1
Column: 41598_2022_10516_MOESM6_ESM.csv--gene
Caption: Supplementary Information 6

Paper: PMC9043882
